Paper: PMC4501334
Source: Rummagene, which extracts columns of genes from supplementary tables. Genes are given as human symbols even where the study used another organism, and not in the table's order.

Column: elife06974s004.xlsx-F2-SD2-Unnamed_2
Caption: tethering complex; AP, Adaptor Protein. IDs of genes encoding the components are listed in **Figure 2—source data 2**  Genes encoding subunits of the endomembrane trafficking system.DOI: http://dx.doi.org/10.7554/eLife.06974.008
Genes (20): CHMP3 CHMP5 CHMP6 EXOC1 EXOC2 EXOC3 EXOC4 EXOC5 EXOC6 RINT1 TGFB1 TRAPPC1 TRAPPC10 TRAPPC2 TRAPPC2L TRAPPC3 TRAPPC4 TRAPPC5 TRAPPC8 TRAPPC9

Column: elife06974s005.xlsx-F2-SF5-SD1-Subcategory1
Caption: fiber assemblin (SFA), respectively. The IDs of genes encoding flagellar components are listed in **Figure 2—figure supplement 5—source data 1**  Genes encoding components of the flagellar apparatus in the 26 species.DOI: http://dx.doi.org/10.7554/eLife.06974.014
Genes (21): IFT122 IFT140 IFT172 IFT20 IFT22 IFT25 IFT27 IFT43 IFT46 IFT52 IFT56 IFT57 IFT70B IFT74 IFT80 IFT81 IFT88 SASS6 TEP1 TTC21B WDR19
